Gene lists read by software from the paper's tables and supplementary files (Rummagene). Names were converted to human gene symbols, whatever the organism studied; row order is not kept.

Genes (15): MSR1 CD68 VEGFA CCL4 CCL22 CCL20 MS4A4A CCL2 VSIG4 CD163 CCL18 CCL17 SOCS2 RETNLB MRC1
Column: brainsci-13-01269.nxml--Unnamed_5
Caption: Based on relevant articles, we have tabulated the markers of M1 and M2 polarization (**Table 1**)  The markers of M1 and M2 TAMsMarkerMRC1CD163Timp1CCL17CCL4VEGFAArg-1RETNLBTGF-βMS4A4AVSIG4p-STAT3Mgl-2Chi3l3SOCS2Ym1MSR1CD11cCD204CD206CD68CCL2CCL18CCL20CCL22

Paper: PMC10526262
